Source: Rummagene, which extracts columns of genes from supplementary tables. Genes are given as human symbols even where the study used another organism, and not in the table's order.

Genes (6): C2 C5 C4A C7 C3 C6
Column: v1.xml-Table_4-Unnamed_0

Paper: PMC5121083
